Paper: PMC4893159 (part 3 of 4)
Source: Rummagene, which extracts columns of genes from supplementary tables. Genes are given as human symbols even where the study used another organism, and not in the table's order.

Column: mmc4.xlsx-Table_S3-ENSG
Caption: We similarly examined the changes in the RNAPII interactome upon UV irradiation (Figure 2C; **Table S3**)  Table S3. RNAPII Proteomics, Related to Figure 2
Genes (1792): AAAS AAMP AARS1 AARS2 ABCE1 ABCF2 ABCF3 ACAA2 ACAD11 ACAD9 ACADM ACAT1 ACAT2 ACBD3 ACIN1 ACO2 ACOT13 ACOT2 ACOT8 ACOT9 ACSL1 ACSL3 ACSL4 ACTBL2 ACTL6A ACTN1 ACTN4 ACTR1A ACTR2 ACTR3 ACTR5 ACTR6 ADAP2 ADAR ADNP ADRM1 ADSL ADSS2 AGL AGPS AHCY AHNAK AIFM1 AIMP1 AIMP2 AKAP1 AKAP12 AKAP8 AKAP8L ALDH18A1 ALDH1B1 ALDH2 ALDH3A2 ALDH5A1 ALDH6A1 ALDH9A1 ALDOA ALG13 ALYREF AMBRA1 AMOT ANAPC1 ANAPC2 ANAPC4 ANAPC5 ANAPC7 ANK3 ANKFY1 ANKHD1 ANP32A ANP32B ANP32E ANXA11 ANXA2 ANXA5 ANXA6 ANXA7 AP1B1 AP1G1 AP1M1 AP1S2 AP2A1 AP2A2 AP2B1 AP2M1 AP2S1 AP3D1 AP3M1 AP3S1 API5 APMAP AQR ARF4 ARF5 ARFGEF2 ARGLU1 ARHGAP35 ARHGDIA ARHGEF10 ARHGEF2 ARID1A ARID1B ARID2 ARID3A ARID3B ARID4A ARID4B ARL1 ARL8B ARMC6 ARMC8 ARPC1B ARPC2 ARPC3 ARRB2 ASCC3 ASH2L ASNS ASPM ASXL1 ATAD3A ATG13 ATG2A ATG7 ATL2 ATL3 ATP12A ATP1A1 ATP1B3 ATP5F1A ATP5F1B ATP5F1C ATP5MK ATP5PO ATP6V0D1 ATP6V1A ATP6V1H ATPAF1 ATR ATRIP ATXN10 ATXN2 ATXN2L AURKB BABAM2 BACC1 BAG2 BANP BAP1 BAZ1A BAZ2A BCAS2 BCAT2 BCCIP BCLAF1 BCOR BCR BIRC6 BLM BLTP3B BMI1 BOD1L1 BRAT1 BRCA1 BRD4 BSG BTAF1 BUB3 BUD31 BYSL BZW1 C1QBP C2CD5 C8orf33 CACYBP CAD CALD1 CALU CAMK2D CAND1 CANX CAPN1 CAPN2 CAPNS1 CAPRIN1 CAPZA1 CAPZB CARM1 CARS2 CASK CBS CBX3 CBX5 CCAR1 CCAR2 CCDC124 CCDC47 CCDC88A CCNB1 CCNK CCT2 CCT3 CCT4 CCT5 CCT6A CCT7 CCT8 CD2AP CD2BP2 CDC16 CDC20 CDC23 CDC27 CDC37 CDC40 CDC42 CDC42BPB CDC45 CDC5L CDC7 CDC73 CDH1 CDK1 CDK11A CDK5 CDK5RAP3 CDK9 CDKN2A CDKN2AIP CECR2 CENPV CEP170 CEP250 CFAP20 CFL1 CHAF1B CHD3 CHD4 CHD7 CHD8 CHERP CHTOP CHUK CIAO1 CIP2A CIZ1 CKAP2 CKAP5 CKB CLIC4 CLINT1 CLK3 CLP1 CLPB CLPP CLPX CLTC CLUH CMAS CMTR1 CNNM3 CNOT1 CNOT11 CNOT7 COIL COPA COPB1 COPB2 COPE COPG1 COPS2 COPS3 COPS4 COPS5 COPS6 COPS7A COPS7B COPS8 CORO1A CORO1B CORO1C CORO7 COX4I1 COXFA4 CPNE1 CPNE3 CPSF2 CPSF3 CPSF4 CPSF6 CPSF7 CPT2 CPVL CRNKL1 CS CSDE1 CSE1L CSK CSNK1A1 CSNK1E CSNK2A1 CSNK2A2 CSRP2 CSTF1 CSTF2 CSTF2T CSTF3 CTBP1 CTBP2 CTCF CTNNA1 CTNNA2 CTNNAL1 CTNNB1 CTNNBL1 CTNND1 CTPS1 CTPS2 CTR9 CTTN CUL1 CUL2 CUL3 CUL4A CUL4B CUL5 CUL7 CWC22 CXXC1 CYB5R3 CYRIB DAD1 DAP3 DARS1 DARS2 DAZAP1 DBN1 DBNL DBT DCAF6 DCAF7 DCD DCTN1 DCTN2 DCTN3 DCTN4 DCUN1D5 DCXR DDB1 DDI2 DDX1 DDX17 DDX19A DDX19B DDX20 DDX21 DDX23 DDX39A DDX41 DDX42 DDX47 DDX49 DDX50 DEAF1 DECR1 DEK DGUOK DHCR7 DHFR DHRS4 DHX15 DHX29 DHX30 DHX36 DHX38 DHX9 DIABLO DIAPH1 DICER1 DIDO1 DIMT1 DIS3 DLD DLG1 DLST DMAP1 DMXL1 DNA2 DNAAF5 DNAJA1 DNAJA2 DNAJA3 DNAJB11 DNAJB6 DNAJC10 DNAJC13 DNAJC2 DNAJC8 DNM1L DNM2 DNMT1 DOCK11 DOCK7 DOCK8 DPF2 DPM1 DPYSL3 DPYSL5 DRG1 DRG2 DSG2 DST DYNC1H1 DYNC1I2 DYNC1LI1 DYNC2H1 DYNLL1 E2F6 EARS2 ECD ECHDC1 ECHS1 ECPAS EDC4 EEA1 EED EEF1A1 EEF1B2 EEF1D EEF2 EEFSEC EFL1 EFTUD2 EGLN1 EHD4 EHMT1 EIF2A EIF2AK2 EIF2B3 EIF2B4 EIF2B5 EIF2S1 EIF2S2 EIF3A EIF3B EIF3D EIF3E EIF3F EIF3G EIF3H EIF3I EIF3K EIF3L EIF3M EIF4A1 EIF4A3 EIF4B EIF4E EIF4G1 EIF4G2 EIF5 ELAC2 ELAVL1 ELF2 ELL ELOA ELOB ELOC ELP1 ELP2 ELP3 EML4 EMSY ENAH ENO1 ENPP1 ENTPD8 EP300 EPB41 EPB41L1 EPB41L2 EPB41L3 EPHB1 EPN1 EPRS1 ERBIN ERCC2 ERCC6 ERH ERP44 ESYT1 ESYT2 ETF1 ETFA ETFB EWSR1 EXOC6 EXOSC1 EXOSC2 EXOSC3 EXOSC6 EXOSC7 EXOSC8 EXOSC9 EZH2 FABP5 FAF1 FAF2 FAIM FAM120A FANCD2 FANCI FAR1 FARSA FARSB FASN FASTKD2 FASTKD4 FBL FBXO11 FBXO38 FBXO7 FDFT1 FDPS FEN1 FHL1 FIP1L1 FKBP4 FKBP5 FKBP8 FLNB FLNC FLOT2 FOXK2 FSCN1 FTH1 FUBP1 FUBP3 FUS FXR1 FYTTD1 G3BP1 G3BP2 GANAB GAPDH GAPVD1 GARS1 GATA6 GATAD2A GBA1 GCA GCN1 GDI2 GEMIN5 GET3 GET4 GFM1 GFPT1 GIGYF2 GLE1 GLMN GLRX3 GLS GLUD1 GMPPB GMPS GNA11 GNAI1 GNAI3 GNAS GNB1 GNB2 GNL3 GOLGA2 GOLPH3 GPD2 GPI GPN1 GPS1 GRHPR GRSF1 GRWD1 GSPT1 GSTK1 GSTO1 GTF2F1 GTF2F2 GTF2H1 GTF3C1 GTF3C2 GTF3C3 GTF3C4 GTF3C5 GTPBP6 GYS1 H1-2 HADHA HADHB HAUS5 HAX1 HBS1L HDAC1 HDAC2 HDLBP HEATR3 HECTD1 HECTD3 HECTD4 HELLS HERC4 HGS HIBADH HIC2 HK1 HK2 HLTF HMG20A HMGCS1 HNRNPA0 HNRNPA2B1 HNRNPA3 HNRNPAB HNRNPC HNRNPD HNRNPDL HNRNPF HNRNPH1 HNRNPH3 HNRNPK HNRNPL HNRNPLL HNRNPM HNRNPR HNRNPU HNRNPUL1 HOMER1 HOMER2 HPRT1 HSD17B4 HSP90AA1 HSP90AB1 HSP90B1 HSPA14 HSPA2 HSPA4 HSPA5 HSPA6 HSPA8 HSPA9 HSPB1 HSPBP1 HSPD1 HSPH1 HTATSF1 HTT HUWE1 IARS1 IARS2 IDH3A IDH3B IDI1 IER2 IGF2BP1 IGF2BP2 IGF2BP3 IK ILF2 ILF3 IMPDH2 INA INTS1 INTS10 INTS11 INTS13 INTS14 INTS2 IPO4 IPO5 IPO7 IPO9 IQGAP1 IQGAP2 IRF2BP1 IRS4 IST1 ISY1 ISYNA1 ITCH ITGA6 ITGAV ITPA JMY KARS1 KATNAL2 KCTD12 KDM1A KDM3B KDM4A KHDRBS1 KHDRBS3 KHSRP KIAA1549L KIF11 KIF13B KIF1A KIF20A KIF22 KIF2C KIF5B KIFBP KMT2C KNTC1 KPNA1 KPNA3 KPNA4 KPNA6 KPNB1 KPRP KRI1 KRR1 KRT18 L3MBTL2 LAMA5 LAMP2 LAMTOR1 LANCL1 LAP3 LARP4 LARP4B LARS1 LAS1L LDHA LDHB LEO1 LETM1 LGALS3BP LIN7C LIN9 LIPE LMNA LMNB1 LMNB2 LONP1 LPCAT1 LRBA LRPPRC LRRC40 LRRC41 LRRC47 LRRC59 LRRC8A LRRK2 LRWD1 LSS LTA4H LUC7L LUC7L2 LUC7L3 MACF1 MACROH2A1 MAD2L1 MAGED2 MAGOH MAGOHB MAIP1 MAP1B MAP1S MAP3K7 MAP4K4 MAP4K5 MAPRE1 MAPRE2 MARCHF7 MARS1 MARS2 MATR3 MAU2 MAZ MBD3 MBIP MCCC1 MCM2 MCM3 MCM4 MCM5 MCM6 MCM7 MCMBP MDN1 MED14 MED16 MED17 MED20 MED24 MED27 MED6 MED8 MEN1 METTL15 METTL3 MFAP1 MGA MLF2 MLH1 MMUT MOB2 MOB4 MOGS MON2 MORC3 MORF4L1 MOV10 MPG MPHOSPH8 MRC2 MRE11 MRI1 MRM3 MRPL1 MRPL10 MRPL11 MRPL19 MRPL2 MRPL24 MRPL3 MRPL38 MRPL39 MRPL44 MRPL49 MRPL58 MRPS10 MRPS15 MRPS16 MRPS2 MRPS22 MRPS23 MRPS25 MRPS26 MRPS27 MRPS28 MRPS30 MRPS31 MRPS33 MRPS34 MRPS35 MRPS7 MRPS9 MRTO4 MSH2 MSH3 MSH6 MSI1 MSI2 MSLN MTA1 MTA2 MTA3 MTHFD1 MTHFD1L MTHFR MTIF2 MTOR MTPAP MTREX MTX2 MTX3 MYC MYEF2 MYH10 MYH9 MYL6 MYLK MYO1C MYO1D MYO6 NAA15 NAA35 NAP1L1 NAP1L4 NAPA NARS1 NASP NBR1 NCAPD3 NCAPG NCAPH NCBP1 NCBP2 NCBP3 NCDN NCKAP1 NCKIPSD NCOR1 NDRG1 NDUFA10 NDUFA5 NDUFA8 NDUFA9 NDUFAF3 NDUFAF4 NDUFB10 NDUFB4 NDUFB5 NDUFS1 NDUFS2 NDUFS3 NDUFS7 NDUFS8 NEFM NELFB NFRKB NFS1 NHP2 NIPBL NIPSNAP1 NKAP NKRF NLE1 NMD3 NME1-NME2 NME3 NOC2L NOC3L NOC4L NOL11 NOL9 NOMO1 NONO NOP58 NOSIP NPEPPS NPLOC4 NPM1 NPM3 NR2F2 NRF1 NSF NSUN2 NT5DC2 NTPCR NUCLEOLIN NUDT16L1 NUDT21 NUF2 NUMA1 NUP107 NUP133 NUP153 NUP155 NUP160 NUP188 NUP205 NUP214 NUP35 NUP37 NUP43 NUP50 NUP54 NUP85 NUP88 NUP93 NUP98 NXF1 OAT OCRL OGA OGDH OGT OPA1 ORC5 OSBPL11 OSBPL3 OSBPL9 OSTF1 OTUD4 OXSR1 P4HA1 P4HB PA2G4 PABPC4 PABPN1 PACSIN2 PAF1 PAICS PALS1 PALS2 PANK4 PARD3 PARP1 PAXIP1 PBRM1 PC PCBP1 PCBP2 PCDHGA6 PCF11 PCGF5 PCGF6 PCID2 PCK2 PCMT1 PCNA PDCD10 PDCD4 PDCD6 PDCD6IP PDE12 PDF PDHA1 PDHB PDHX PDIA3 PDIA4 PDIA6 PDK3 PDLIM1 PDLIM5 PDLIM7 PDS5A PDXDC1 PDXP PEF1 PELO PELP1 PEX5 PFAS PFKL PFKM PFKP PFN1 PGAM5 PGBD4 PGD PGM3 PGRMC1 PHB1 PHF14 PHF3 PHF5A PHF6 PHGDH PHKB PHRF1 PI4KB PIH1D1 PIK3R4 PIP PITRM1 PKM PKN2 PLAA PLD3 PLK1 PLOD1 PLOD2 PLRG1 PLXNA1 PMPCB PNKP PNN PNO1 POGZ POLA1 POLD1 POLD3 POLDIP3 POLE POLR1A POLR1B POLR1C POLR1D POLR2A POLR2B POLR2C POLR2D POLR2E POLR2F POLR2G POLR2H POLR2I POLR2K POLR2L POLR2M POLR3A POLR3E POLRMT POR PPA2 PPHLN1 PPIA PPID PPIE PPIH PPIL1 PPIL4 PPM1A PPM1B PPM1G PPME1 PPP1CA PPP1CB PPP1CC PPP1R8 PPP1R9A PPP2R1A PPP2R2A PPP4C PPP5C PPP6C PPP6R1 PPP6R3 PPWD1 PRC1 PRDM10 PRDX1 PRDX3 PRDX4 PRDX6 PRKAG1 PRKAR2A PRKCI PRKD2 PRKDC PRMT1 PRMT5 PRP4K PRPF19 PRPF4 PRPF40A PRPF6 PRPF8 PRPH PRPS2 PRPSAP2 PRR12 PRRC2C PSIP1 PSMA2 PSMA3 PSMA4 PSMA5 PSMA6 PSMA7 PSMB1 PSMB2 PSMB4 PSMB5 PSMB6 PSMB7 PSMC1 PSMC2 PSMC3 PSMC4 PSMC5 PSMC6 PSMD1 PSMD10 PSMD11 PSMD12 PSMD13 PSMD14 PSMD2 PSMD3 PSMD4 PSMD6 PSMD7 PSMD8 PSME3 PSMG1 PSPC1 PTBP1 PTCD3 PTGES2 PTGES3 PTOV1 PTPN1 PTPN11 PTS PUM1 PUS1 PWP1 PYCR1 PYCR2 QARS1 QKI QPCTL QRICH1 RAB10 RAB11FIP1 RAB1B RAB21 RAB3GAP2 RAB7A RABGGTA RACK1 RAD18 RAD21 RAD50 RADX RAE1 RALGAPA1 RALY RAN RANBP1 RANBP2 RANGAP1 RAP1B RARS1 RAVER1 RBBP4 RBBP5 RBBP7 RBM10 RBM12B RBM14 RBM15 RBM17 RBM20 RBM22 RBM23 RBM25 RBM26 RBM39 RBM4 RBM42 RBM45 RBM5 RBMX RBPJ RBX1 RCC1 RCC2 RCN1 RCN2 RCOR1 RCOR2 RCOR3 RDX RECQL RECQL5 RELA REPS1 REST REXO1 RFC3 RFC4 RFC5 RFX1 RHEB RHOG RIF1 RIMOC1 RIOX2 RIPOR1 RLIG1 RLIM RNASEH2A RNF123 RNF168 RNF2 RNF20 RNF40 RNGTT RNH1 RNMT RNPS1 RO60 RPA1 RPA2 RPAP1 RPAP2 RPAP3 RPL10 RPL10A RPL11 RPL12 RPL13 RPL13A RPL14 RPL15 RPL17 RPL18 RPL18A RPL19 RPL21 RPL22 RPL23 RPL23A RPL24 RPL26 RPL27 RPL27A RPL28 RPL29 RPL3 RPL30 RPL31 RPL32 RPL34 RPL35 RPL35A RPL36 RPL37A RPL38 RPL4 RPL5 RPL6 RPL7 RPL8 RPL9 RPLP0 RPLP1 RPN1 RPN2 RPP30 RPRD1A RPRD1B RPS10 RPS11 RPS12 RPS13 RPS14 RPS15 RPS16 RPS19 RPS2 RPS20 RPS21 RPS23 RPS24 RPS26 RPS27 RPS27A RPS27L RPS28 RPS3 RPS3A RPS4X RPS5 RPS6 RPS7 RPS8 RREB1 RRM1 RRN3 RSF1 RTCA RTCB RTF2 RTRAF RTTN RUVBL1 RUVBL2 SACM1L SACS SAE1 SAFB SAFB2 SALL2 SAMD1 SAP130 SAP18 SAP30BP SAR1A SARNP SARS1 SART1 SART3 SATB2 SBDS SBF2 SCAF1 SCAF11 SCAF4 SCAF8 SCAI SCD SCFD1 SCIN SCML2 SCP2 SCYL1 SCYL2 SDHA SDHB SEC11A SEC13 SEC23A SEC31A SEC61A1 SEC61B SEC62 SEC63 SEH1L SERBP1 SERPINB9 SERPINH1 SETD1A SETD2 SF1 SF3A1 SF3A2 SF3A3 SF3B1 SF3B2 SF3B3 SF3B5 SFPQ SFXN1 SFXN2 SH3KBP1 SHMT2 SHOC2 SIN3A SIPA1L3 SIX5 SKIC3 SKIC8 SKP1 SLAIN1 SLAIN2 SLC16A1 SLC19A1 SLC1A5 SLC25A11 SLC25A12 SLC25A13 SLC25A22 SLC25A3 SLC25A5 SLC25A6 SLC27A4 SLC3A2 SLC4A1AP SLC7A5 SLFN11 SLIRP SLTM SLU7 SMARCA1 SMARCA2 SMARCA4 SMARCA5 SMARCAD1 SMARCB1 SMARCC1 SMARCC2 SMARCD1 SMARCD2 SMARCD3 SMARCE1 SMC1B SMC2 SMC3 SMC4 SMCHD1 SMG1 SMU1 SND1 SNRNP200 SNRNP40 SNRNP70 SNRPA SNRPA1 SNRPB2 SNRPD1 SNRPD2 SNRPD3 SNRPE SNRPF SNRPG SNU13 SNW1 SNX27 SNX9 SON SOS1 SP1 SP3 SPAG9 SPIN1 SPIN2B SPIN3 SPINDOC SPIRE2 SPOUT1 SPTBN1 SQSTM1 SRC SRCAP SRI SRM SRP14 SRP19 SRP54 SRP68 SRP72 SRP9 SRPK1 SRPRA SRPRB SRRM1 SRRM2 SRRT SRSF1 SRSF10 SRSF2 SRSF3 SRSF4 SRSF6 SRSF7 SRSF9 SS18 SSRP1 STAG1 STAG2 STAU1 STEAP3 STEEP1 STIP1 STK38 STK38L STOML2 STRAP STRBP STRN STRN3 STRN4 STUB1 STXBP3 SUB1 SUCLA2 SUCLG1 SUCLG2 SUDS3 SUGP1 SUGP2 SUGT1 SUMO1 SUPT16H SUPT4H1 SUPT5H SUPT6H SUPV3L1 SUZ12 SWAP70 SYMPK SYNCRIP TAB1 TACO1 TAF12 TAF4 TAF5 TAF6 TAF6L TAGLN2 TALDO1 TANGO6 TARBP1 TARDBP TARS1 TARS2 TASOR TBC1D15 TBC1D4 TBCB TBL1XR1 TBL3 TBP TBXT TCAF1 TCEA1 TCERG1 TCP1 TELO2 TERF2IP TES TEX10 TFAP2D TFCP2 TFRC THAP11 THOC1 THOC2 THOC3 THOC5 THOC6 THOC7 THRAP3 THUMPD1 TIA1 TIAL1 TIGD1 TIMELESS TIMM13 TIMM44 TIMM50 TIMM8B TJP2 TLE3 TLE5 TLN1 TMED9 TMEM109 TMEM33 TMOD1 TMPO TMX1 TMX3 TNPO1 TNPO2 TNPO3 TOE1 TOLLIP TOM1 TOMM22 TOP1 TOP2A TOP2B TOR1AIP1 TOX4 TP53 TP53BP1 TP53RK TPM3 TPP1 TPR TRA2A TRA2B TRAFD1 TRAP1 TRIM28 TRIM32 TRIM33 TRIM4 TRIP13 TRMT1 TRMT10C TRMT112 TRPS1 TRRAP TSC2 TSC22D3 TSFM TSLIG3A TSLIG3B TSPYL1 TSR1 TTC19 TTC6 TTF2 TTI1 TTK TUBA1C TUBB2A TUBB2B TUBB4A TUBB4B TUBB6 TUFM TUT4 TXNDC17 TXNDC5 TXNDC9 TXNL1 U2AF2 U2SURP UBA1 UBA2 UBAP2L UBE2E3 UBE2I UBE2M UBE3C UBE4B UBQLN2 UBR2 UBR4 UBR5 UBXN1 UBXN7 UCHL1 UCHL5 UCK2 UGDH UGGT1 UMPS UNC45A UPF1 UQCRC1 UQCRC2 UROD USO1 USP10 USP11 USP14 USP15 USP22 USP24 USP39 USP47 USP48 USP7 USP9X UTP14A UTP25 UTRN UXT VCP VDAC1 VEZF1 VIM VIRMA VPS26A VPS35 VTA1 WAPL WASF2 WBP11 WDHD1 WDR1 WDR18 WDR26 WDR3 WDR33 WDR36 WDR48 WDR5 WDR6 WDR70 WDR77 WDR82 WDTC1 WEE1 WIZ WRNIP1 WTAP XAB2 XIAP XPO1 XPO5 XPO6 XPO7 XPOT XRCC1 XRCC5 XRCC6 XRN1 XRN2 XTBD1 YARS1 YEATS2 YEATS4 YTHDC1 YTHDF2 YWHAB YWHAE YWHAG YWHAH YWHAQ YWHAZ YY1 ZBTB10 ZC3H11A ZC3H14 ZC3H15 ZC3H18 ZC3H4 ZC3H7B ZC3HAV1 ZC3HC1 ZCCHC12 ZCCHC8 ZFR ZMYM2 ZMYM3 ZMYM4 ZMYND8 ZNF143 ZNF148 ZNF24 ZNF326 ZNF362 ZNF384 ZNF598 ZNF629 ZNF638 ZNF687 ZNHIT6 ZRANB2 ZW10 ZYX

Column: mmc11.xlsx-Table_S10-Gene_name
Caption: than others. To address this, we created a comprehensive list of “transcription-repair coupling factors” (**Table S10**)  Table S10. Svejstrup Lab TC-NER Ontology Group, Related to Figure 6
Genes (124): ALYREF AQR ATR BARD1 BAZ1A BRCA1 CDC73 CNOT1 CNOT11 CNOT2 CNOT3 CNOT4 CNOT6 CNOT6L CNOT7 CNOT8 COPS2 COPS3 COPS4 COPS5 COPS6 COPS7A COPS7B COPS8 CSTF1 CSTF2 CSTF3 CTR9 CUL2 CUL4A CUL4B CUL5 DCAF4 DDB1 DDB2 DDX39B DOT1L EAF1 EAF2 ELL ELOA ELOB ELOC EP300 ERCC1 ERCC2 ERCC3 ERCC4 ERCC5 ERCC6 ERCC8 GPS1 GTF2H1 GTF2H3 GTF2H4 HIRA HMGN1 ISY1 LEO1 LIG1 MDC1 NEDD4 PAF1 PARP1 PCID2 PCNA POLD1 POLD2 POLD3 POLD4 POLE POLE2 POLE3 POLE4 POLK POLR2A POLR2B POLR2C POLR2D POLR2E POLR2F POLR2G POLR2H POLR2I POLR2J POLR2K POLR2L POLR2M PPIE PRPF19 RBX1 RFC1 RFC3 RFC4 RFC5 RNF8 RPA1 RPA2 RPA3 SKIC8 SMARCA5 SSRP1 SUPT16H SUPT4H1 SUPT5H TCEA1 TCEA2 THOC1 THOC2 THOC3 THOC5 THOC6 THOC7 TP53BP1 UBE2L3 UBE2N USP7 UVSSA VCP VHL XAB2 XPA XRCC1 ZNF830

Column: mmc5.xlsx-Table_S4-Gene_names
Caption: identify proteins that are associated with chromatin before and after DNA damage (Figure 3A; **Table S4**)  Table S4. Chromatin Proteomics, Related to Figure 3
Genes (2467): AAAS AARS1 AARS2 AASDHPPT AASS AATF ABCB10 ABCB7 ABCD3 ABCE1 ABCF1 ABCF2 ABCF3 ABHD10 ABHD12 ABI1 ABT1 ACAA1 ACAA2 ACACA ACAD11 ACAD9 ACADSB ACADVL ACAT1 ACAT2 ACBD3 ACIN1 ACOT13 ACOT7 ACOT9 ACP1 ACP2 ACSL3 ACTA2 ACTBL2 ACTR1A ACTR2 ACTR3 ACTR5 ACTR6 ADAM10 ADAM15 ADAR ADD3 ADGRL2 ADNP ADNP2 ADSL AFDN AFF4 AFG2A AFG2B AFG3L2 AGPAT3 AGPAT4 AGPAT5 AGPS AGRN AGTPBP1 AHCTF1 AHCY AHDC1 AHNAK AIMP1 AIMP2 AIP AK2 AK4 AKAP1 AKAP8L ALCAM ALDH18A1 ALDH1B1 ALDH1L2 ALDH5A1 ALDH7A1 ALDOA ALDOC ALG1 ALG2 ALG3 ALG5 ALG6 ALG9 ALKBH5 AMBRA1 AMFR ANAPC1 ANAPC2 ANAPC4 ANAPC5 ANAPC7 ANKLE2 ANKRD11 ANKRD28 ANLN ANO10 ANO6 ANP32B ANP32E ANXA1 ANXA5 ANXA6 ANXA7 AP1B1 AP1G1 AP1G2 AP1M1 AP2A1 AP2A2 AP2M1 AP2S1 AP3B1 AP3D1 AP3S1 APEX1 API5 APMAP APOA1 APOB APOO APP APRT AQR ARAP1 ARF4 ARF6 ARG1 ARHGAP11A ARHGAP21 ARHGAP23 ARHGDIA ARHGEF2 ARID1B ARID2 ARID3A ARID3B ARID4A ARID4B ARIH1 ARIH2 ARL1 ARL6IP5 ARL8B ARMC1 ARMC10 ARMCX2 ARMCX3 ARPC1A ARPC1B ARPC2 ARPC3 ARPC5 ARRB2 ASCC3 ASH1L ASH2L ASNS ASPH ASPHD2 ASPM ASPRV1 ATAD1 ATAD2 ATAD2B ATAD5 ATG9A ATIC ATL2 ATL3 ATP13A3 ATP1B1 ATP1B3 ATP5F1C ATP5F1D ATP5ME ATP5MF ATP5MG ATP5MK ATP5PD ATP5PO ATP6AP2 ATP6V0A2 ATP6V0D1 ATP6V1A ATP6V1E1 ATP6V1H ATPAF1 ATR ATRIP ATRN ATRX ATXN2 ATXN2L AURKB AZGP1 B3GALT6 B3GAT3 BABAM2 BAG2 BAG6 BANF1 BAX BAZ1A BAZ1B BAZ2A BBX BCAP31 BCAS2 BCAT2 BCCIP BCKDHB BCKDK BCLAF1 BCORL1 BCS1L BDP1 BICRA BIRC5 BLM BLMH BMS1 BNIP1 BPIFB2 BPNT2 BPTF BRCA1 BRCC3 BRD3 BRD7 BRD8 BRI3BP BRPF1 BRPF3 BRWD3 BUB3 BUD13 BUD31 BYSL BZW2 C19orf47 C1QBP C1orf174 C1orf35 C2CD2L C8orf33 CAAP1 CACNA1H CACTIN CACYBP CALML3 CALML5 CALR CALU CAND1 CAND2 CANX CAP1 CAPN1 CAPN2 CAPRIN1 CAPZA1 CAPZA2 CAPZB CARS1 CASK CASP14 CASP8AP2 CASZ1 CAT CBLL1 CBS CBX1 CBX2 CBX4 CBX5 CC2D1A CCAR1 CCAR2 CCDC134 CCDC47 CCDC51 CCDC8 CCDC86 CCDC9 CCNK CCNL1 CCT2 CCT3 CCT4 CCT5 CCT6A CCT6B CCT8 CD109 CD151 CD276 CD2AP CD2BP2 CD47 CD59 CD63 CD81 CD99L2 CDC16 CDC20 CDC23 CDC27 CDC40 CDC42 CDC42BPB CDC45 CDC5L CDC73 CDCA2 CDCA5 CDCA7L CDCA8 CDIPT CDK13 CDK5 CDK5RAP3 CDK9 CDKAL1 CDKN2A CDS2 CEBPZ CECR2 CELF1 CELF2 CEMIP2 CENPB CENPC CENPE CENPI CENPU CENPV CEP55 CEPT1 CERS2 CFAP20 CFL2 CGGBP1 CGN CHAF1A CHAF1B CHAMP1 CHCHD3 CHCHD4 CHCHD6 CHD1 CHD1L CHD2 CHD3 CHD4 CHD8 CHD9 CHERP CHID1 CHLSN CHORDC1 CHP1 CHTOP CIP2A CISD1 CISD2 CIT CKAP2 CKAP4 CKAP5 CLASRP CLCC1 CLCN7 CLGN CLIC1 CLINT1 CLK3 CLPB CLPP CLPTM1 CLPTM1L CLSPN CMAS CMTR1 CNIH4 CNNM4 CNOT1 CNOT10 CNOT12 CNOT9 CNP CNPY2 CNTN1 COA3 COA7 COIL COL18A1 COL4A1 COL4A2 COMT COMTD1 COPA COPB1 COPB2 COPE COPS3 COPS4 COPS6 COPZ1 CORO1A COX15 COX4I1 COX5A COX6B1 COX6C COX7A2 COX7A2L COXFA4 CPD CPNE1 CPOX CPSF2 CPSF3 CPSF4 CPSF6 CPSF7 CPT2 CPVL CRABP2 CRAT CRTAP CS CSNK2A2 CSNK2B CSRP2 CSTF1 CSTF2 CSTF2T CSTF3 CTBP1 CTDSPL2 CTNNA2 CTNNAL1 CTNNB1 CTNNBL1 CTPS1 CTPS2 CTR9 CTSD CUL1 CUL2 CUL3 CUL4A CUL4B CUL5 CUL7 CUTC CWC22 CWC27 CWF19L1 CXADR CXXC1 CYB561D2 CYB5A CYB5R1 CYB5R3 CYC1 CYCS CYFIP1 CYP51A1 DAD1 DAPK1 DARS2 DBI DBN1 DBNL DBT DCAF1 DCAF13 DCAF7 DCAKD DCD DCTN4 DCXR DDB1 DDOST DDRGK1 DDX1 DDX10 DDX17 DDX18 DDX20 DDX21 DDX23 DDX24 DDX27 DDX28 DDX31 DDX41 DDX42 DDX46 DDX51 DDX52 DDX54 DDX55 DDX56 DDX6 DENND2A DERL1 DGKE DHCR7 DHODH DHRS7B DHX15 DHX16 DHX29 DHX30 DHX34 DHX36 DHX37 DHX38 DHX40 DHX57 DHX8 DIABLO DIAPH1 DICER1 DIDO1 DIMT1 DIS3 DKC1 DLAT DLD DLGAP5 DMAC1 DMAP1 DNAAF5 DNAJA2 DNAJA3 DNAJB1 DNAJB11 DNAJB6 DNAJC1 DNAJC10 DNAJC11 DNAJC13 DNAJC19 DNAJC2 DNAJC21 DNAJC3 DNAJC5 DNAJC7 DNAJC8 DNAJC9 DNMT1 DNMT3A DNMT3B DNTTIP2 DOCK11 DOLPP1 DOT1L DPF2 DPM1 DPM3 DROSHA DSC1 DSC3 DSG1 DSG2 DSTN DTNA DUSP11 DYNC1I2 DYNC2H1 EBNA1BP2 EBP ECE1 ECH1 ECHS1 ECSIT ECT2 EDC4 EDF1 EEA1 EED EEF1A2 EEF1D EEF1G EEF2 EEFSEC EFR3A EGFR EHD4 EHHADH EHMT2 EI24 EIF2A EIF2AK2 EIF2B3 EIF2B5 EIF2S1 EIF2S2 EIF3A EIF3D EIF3K EIF3L EIF3M EIF4A2 EIF4B EIF4G3 EIF5 ELAC2 ELAVL1 ELF2 ELMOD2 ELOA ELOB ELOC ELOVL1 ELOVL5 EMC1 EMC10 EMC2 EMC3 EMC4 EMC7 EMD EMG1 ENO1 EP300 EP400 EPB41L2 EPB41L3 EPHX1 EPPK1 EPRS1 EPS8 ERAL1 ERC1 ERCC3 ERCC4 ERCC6 ERG28 ERGIC1 ERH ERLEC1 ERLIN2 ERP29 ERP44 ESCO1 ESF1 ESYT1 ESYT2 ETF1 ETFA ETFB ETFDH EXD2 EXOC1 EXOC2 EXOC4 EXOC8 EXOSC1 EXOSC10 EXOSC2 EXOSC4 EXOSC5 EXOSC6 EXOSC7 EXOSC9 EZH2 F11R FADS2 FAF2 FAHD1 FAM162A FAM234A FAM3C FAM50A FAM91A1 FANCD2 FANCI FAR1 FARP1 FASN FASTKD2 FASTKD4 FASTKD5 FBLL1 FBXO11 FBXO38 FDFT1 FDXR FEN1 FGA FGB FH FHIP1A FHIP2B FHL1 FIP1L1 FIS1 FKBP3 FKBP4 FKBP8 FKRP FLII FLOT1 FLOT2 FLYWCH1 FMR1 FNDC3A FNDC3B FOCAD FOXRED1 FSCN1 FSD1 FTH1 FTSJ1 FTSJ3 FUBP1 FUBP3 FUNDC2 FXR1 FXR2 FYCO1 FYTTD1 G3BP2 GADD45GIP1 GAK GALNT7 GAN GANAB GAR1 GART GATA6 GATAD2A GATAD2B GATD3 GBA1 GBF1 GEMIN4 GEMIN5 GET3 GFM1 GFM2 GGCT GGCX GGH GGT7 GHDC GIGYF2 GK2 GLB1 GLDC GLE1 GLG1 GLO1 GLRX3 GLS GLT8D1 GMPS GNA11 GNA13 GNA14 GNAI1 GNAQ GNL2 GNL3 GNPAT GOLGA3 GOLGA5 GOLGB1 GOLIM4 GOLT1B GORASP2 GOSR1 GOSR2 GOT2 GPAA1 GPATCH1 GPATCH4 GPATCH8 GPD1L GPD2 GPI GPKOW GPR180 GPR50 GRAMD1A GRB2 GRHPR GRID2 GRSF1 GSDMA GSE1 GSPT1 GSPT2 GSR GSTO1 GSTP1 GTF2E1 GTF2F1 GTF2F2 GTF2H1 GTF2H3 GTF3C2 GTF3C3 GTF3C4 GTF3C5 GTPBP1 GTPBP10 GTPBP4 GTPBP6 GTPBP8 GTSE1 GUF1 GULP1 GXYLT1 GYS1 H1-10 H1-2 H1-5 H2AC21 HACD2 HACD3 HACL2 HADH HADHA HADHB HAL HARS2 HAT1 HAX1 HCFC1 HDHD5 HDLBP HEATR1 HEATR3 HECTD1 HELLS HELZ HEXB HGS HIBADH HIBCH HIC2 HIGD1A HIGD2A HINT2 HIP1 HIP1R HK1 HLA-B HLTF HM13 HMBOX1 HMG20A HMGA1 HMGB2 HMGCS1 HMGN5 HMGXB4 HMOX1 HMOX2 HNRNPD HNRNPDL HNRNPK HNRNPL HNRNPLL HNRNPU HOXA5 HOXB9 HOXD13 HP1BP3 HPRT1 HSD17B11 HSD17B12 HSD17B4 HSDL1 HSDL2 HSPA13 HSPA14 HSPA4L HSPA5 HSPA9 HSPB1 HSPBP1 HSPH1 HTATSF1 HTRA2 HUWE1 IARS2 IBA57 ICE1 ICE2 ICMT IDE IDH1 IDH2 IDH3A IDH3B IDI1 IER3IP1 IFRD1 IGF1R IGF2BP1 IGF2BP2 IGF2BP3 IGF2R IGSF3 IL1RN IL36G ILF3 ILK IMMT IMP3 IMPDH2 INA INCENP INO80 INSR INTS10 INTS11 INTS12 INTS13 INTS14 INTS2 INTS3 INTS4 INTS5 INTS6 INTS6L INTS7 INTS8 IPMK IPO4 IPO5 IPO7 IPO8 IPO9 IQCB1 IQGAP1 IQGAP2 IQGAP3 IRF2BP1 IRF2BP2 ISOC1 IST1 ISY1 ITGA1 ITGA5 ITGA6 ITGAV ITGB1 ITGB6 ITPR1 ITPR2 ITPRID2 IVD IVL IWS1 JADE1 JAGN1 JAK1 JAM3 JARID2 JCAD JUP KANSL2 KARS1 KAT7 KATNAL2 KDM1A KDM1B KDM2B KDM5A KDSR KHSRP KIAA0319L KIAA1671 KIF13B KIF14 KIF1A KIF20A KIF23 KIF2A KIF2C KIF6 KIF7 KIFC1 KIN KLK6 KMT2B KMT2C KNOP1 KNTC1 KPNA2 KPNA3 KPNA4 KPNB1 KPRP KRR1 KRT1 KRT18 KRTCAP2 KTN1 L2HGDH L3MBTL3 LACTB LAMA5 LAMB1 LAMC1 LAMP1 LAMP2 LAMTOR1 LAMTOR3 LAP3 LARP4 LARP4B LARP7 LAS1L LASP1 LBR LCLAT1 LCOR LDHA LDLR LEMD2 LEMD3 LENG8 LEO1 LETM1 LGALS7 LGMN LIG3 LIMA1 LIN28B LLPH LMAN1 LMAN2 LMAN2L LMF2 LMNA LMNB1 LMNB2 LMO7 LMTK1 LNPEP LONP1 LONP2 LPCAT3 LPGAT1 LRBA LRCH2 LRP1 LRPAP1 LRRC1 LRRC40 LRRC41 LRRC47 LRRC59 LRRC8A LRRC8C LRWD1 LSG1 LSM12 LSM14A LSM2 LSM3 LSM4 LSM5 LSR LSS LTA4H LTN1 LUC7L LUZP1 LYAR LYRM4 LZIC LZTS2 M6PR MACF1 MACO1 MACROD1 MACROH2A2 MAGED2 MAGOH MAGOHB MAGT1 MAK16 MALSU1 MAN1A2 MAN2A1 MANF MAP1S MAP2K7 MAP7 MAP7D3 MAPRE1 MAPRE2 MARCKS MARK1 MARK3 MARS2 MAT2A MAU2 MBD1 MBD3 MBLAC2 MBOAT7 MCAM MCAT MCCC2 MCL1 MCM10 MCM3AP MCTP1 MCTS1 MCU MDH1 MDH2 ME2 MECP2 MED1 MED14 MED16 MED17 MED23 MED24 MEN1 MEPCE METAP2 METTL14 METTL3 MFAP1 MFF MFN2 MGA MGAT2 MGST1 MGST2 MGST3 MIA3 MIB1 MIF MIPEP MIS18BP1 MKI67 MKRN2 MLEC MLF2 MLLT1 MLLT6 MMGT1 MMS19 MMUT MOB4 MON2 MORC3 MORF4L1 MORF4L2 MOSPD2 MOV10 MPC2 MPDZ MPHOSPH10 MPHOSPH6 MPHOSPH8 MPND MPP1 MPP2 MPP7 MPV17L2 MRC2 MRE11 MRM3 MRPL1 MRPL10 MRPL11 MRPL13 MRPL15 MRPL16 MRPL17 MRPL18 MRPL19 MRPL2 MRPL20 MRPL21 MRPL22 MRPL23 MRPL24 MRPL28 MRPL3 MRPL37 MRPL38 MRPL39 MRPL4 MRPL40 MRPL41 MRPL43 MRPL44 MRPL45 MRPL47 MRPL48 MRPL49 MRPL50 MRPL53 MRPL58 MRPL9 MRPS10 MRPS11 MRPS14 MRPS15 MRPS16 MRPS17 MRPS18A MRPS18B MRPS2 MRPS21 MRPS22 MRPS23 MRPS24 MRPS25 MRPS26 MRPS27 MRPS30 MRPS31 MRPS34 MRPS35 MRPS5 MRPS6 MRPS7 MRPS9 MRTO4 MSH2 MSH3 MSI1 MSI2 MSMO1 MSN MT-CYB MTA1 MTCH2 MTDH MTERF1 MTF2 MTFP1 MTHFD1 MTHFD2 MTIF2 MTPAP MTREX MTX1 MTX2 MYADM MYBBP1A MYEF2 MYH10 MYH11 MYH14 MYO19 MYO1C MYO6 NAA10 NAA25 NAA40 NAP1L1 NARS1 NARS2 NASP NAT10 NAT14 NBAS NBN NCAM1 NCAPD2 NCAPD3 NCAPG NCAPG2 NCAPH NCAPH2 NCBP1 NCBP3 NCCRP1 NCDN NCEH1 NCKAP1 NCKIPSD NCLN NCOA5 NCOA6 NCOR2 NCR3LG1 NCSTN NDC1 NDUFA10 NDUFA11 NDUFA12 NDUFA6 NDUFA8 NDUFA9 NDUFAF2 NDUFAF4 NDUFB1 NDUFB10 NDUFB11 NDUFB3 NDUFB4 NDUFB5 NDUFB6 NDUFB7 NDUFC2 NDUFS1 NDUFS4 NDUFS5 NDUFS6 NDUFS7 NDUFS8 NDUFV1 NDUFV2 NECTIN2 NELFB NEMF NES NF1 NF2 NFRKB NFS1 NFYB NFYC NGDN NHP2 NIFK NIP7 NIPBL NIPSNAP1 NISCH NKIRAS2 NLE1 NLRX1 NMD3 NME1 NME4 NNT NOA1 NOB1 NOC2L NOC3L NOC4L NOL10 NOL11 NOL6 NOL7 NOL9 NOLC1 NOM1 NONO NOP14 NOP16 NOP2 NOP53 NOP56 NOP58 NOSIP NOTCH2 NPAT NPC1 NPLOC4 NPM3 NRF1 NRM NSD3 NSF NSMCE1 NSMCE3 NSUN2 NSUN5 NT5DC2 NTHL1 NTMT1 NUCB1 NUDC NUDT19 NUFIP2 NUMA1 NUP107 NUP133 NUP155 NUP160 NUP188 NUP205 NUP210 NUP35 NUP37 NUP42 NUP43 NUP50 NUP58 NUP85 NUP88 NUP93 NUP98 NUSAP1 NVL OAT OBSL1 OCIAD1 OCIAD2 OCLN OCRL ODR4 OFD1 OGFOD3 OGT OPA1 ORC2 OS9 OSBP OSBPL3 OSBPL9 OXA1L OXSR1 P3H3 P3H4 P4HA1 P4HB PA2G4 PABPN1 PACSIN2 PACSIN3 PAF1 PAFAH1B1 PAFAH1B2 PAFAH1B3 PAICS PAIP1 PAK1IP1 PAK4 PARD3 PARL PARN PARP1 PARP2 PATJ PAWR PAXIP1 PC PCF11 PCGF1 PCID2 PCM1 PCMT1 PCNA PCNT PCYOX1 PCYOX1L PDCD11 PDCD6 PDE12 PDHB PDHX PDIA3 PDIA4 PDIA5 PDIA6 PDK1 PDK3 PDLIM1 PDLIM7 PDS5A PDS5B PDZD8 PEF1 PELO PELP1 PES1 PEX14 PEX16 PEX19 PEX3 PFAS PFN1 PFN2 PGAM5 PGD PGM1 PGRMC1 PGRMC2 PHF10 PHF14 PHF3 PHF5A PHF6 PHF8 PHRF1 PI4K2A PIAS4 PIBF1 PIGK PIGT PIGU PIK3C2A PIK3R2 PIK3R4 PIN4 PITPNB PKN1 PKN2 PKP1 PKP2 PKP3 PLA2G4D PLAA PLD3 PLEKHA5 PLEKHA7 PLEKHG3 PLOD1 PLOD2 PLP2 PLPP6 PLRG1 PLXNA1 PLXNB2 PMPCA PNKP PNN PNO1 PNP PNPLA6 PNPT1 PODXL POF1B POGZ POLA1 POLA2 POLD1 POLD2 POLG POLR1A POLR1B POLR1C POLR1E POLR1G POLR2C POLR2E POLR2G POLR2H POLR3A POLR3E POLRMT POMGNT2 PON2 POP1 POP7 PPA2 PPAN PPFIA1 PPHLN1 PPIB PPID PPIE PPIF PPIG PPIH PPIL1 PPIL2 PPIL3 PPIL4 PPL PPM1G PPP1CA PPP1CB PPP1R10 PPP1R12A PPP1R8 PPP1R9B PPP2R1A PPP6C PPRC1 PPWD1 PQBP1 PRAF2 PRC1 PRCC PRCP PRDM10 PRDX1 PRDX2 PRDX3 PRDX4 PRDX5 PRDX6 PREB PRIM2 PRKCD PRKCI PRKCSH PRKDC PRKRA PRMT3 PRMT5 PRORP PRPF3 PRPF31 PRPF38A PRPF4 PRPF6 PRPF8 PRPH PRPSAP2 PRR12 PRR14L PRRC2A PRXL2A PSAT1 PSMA1 PSMA3 PSMA4 PSMA5 PSMA6 PSMB1 PSMB2 PSMB3 PSMB4 PSMB5 PSMB6 PSMC1 PSMC2 PSMC3 PSMC4 PSMC5 PSMD1 PSMD10 PSMD11 PSMD12 PSMD13 PSMD14 PSMD3 PSMD4 PSMD6 PSMD7 PSMD8 PSMG1 PSMG2 PSPC1 PTBP2 PTBP3 PTCD3 PTDSS1 PTDSS2 PTGES2 PTGES3 PTGFRN PTGR3 PTOV1 PTPMT1 PTPN1 PTPRA PTPRG PTRH2 PUF60 PUM1 PUM3 PURA PUS1 PVR PWP1 PWP2 PWWP2A PXMP2 PYGL QKI QPCTL RAB11FIP1 RAB14 RAB18 RAB1A RAB21 RAB23 RAB34 RAB35 RAB3GAP2 RAB5A RAB5B RAB7A RAB8A RABL3 RAD23B RAD50 RAD54L2 RADX RAE1 RAI1 RAI14 RALA RALY RANBP1 RANBP6 RANGAP1 RAP1B RAP1GDS1 RARS1 RAVER1 RBBP5 RBBP6 RBBP7 RBM12B RBM15 RBM15B RBM17 RBM19 RBM22 RBM25 RBM26 RBM28 RBM3 RBM33 RBM34 RBM4 RBM42 RBM45 RBM4B RBM6 RBMX2 RBMXL1 RBX1 RCC1 RCC1L RCL1 RCN1 RCN2 RDH11 RDH14 RECQL REEP4 REEP5 RER1 RETSAT REXO1 REXO4 RFC2 RFC3 RFC4 RFC5 RFT1 RFWD3 RHEB RHOBTB3 RHOT1 RHOT2 RIF1 RING1 RINT1 RIOX1 RIOX2 RLF RMDN3 RMND1 RMP64 RNF138 RNF2 RNF20 RNF213 RNF40 RNH1 RNMT RNPS1 RO60 ROMO1 RP2 RPA1 RPA2 RPA3 RPF1 RPF2 RPL10 RPL10A RPL11 RPL13 RPL14 RPL18 RPL18A RPL19 RPL21 RPL22 RPL24 RPL26 RPL27 RPL28 RPL30 RPL31 RPL32 RPL34 RPL35A RPL36 RPL38 RPL4 RPL5 RPL6 RPL7 RPL7L1 RPL8 RPL9 RPLP1 RPLP2 RPN1 RPP25L RPP30 RPP40 RPRD1B RPRD2 RPS11 RPS12 RPS13 RPS15 RPS16 RPS18 RPS19 RPS2 RPS20 RPS21 RPS23 RPS24 RPS25 RPS27 RPS28 RPS29 RPS3 RPS5 RPS6 RPS7 RPS8 RPS9 RPTOR RRAS2 RRBP1 RREB1 RRP1 RRP12 RRP15 RRP1B RRP8 RRP9 RRS1 RSBN1L RSF1 RSL24D1 RSRC1 RTCA RTCB RTF1 RTF2 RTN3 RTRAF RUVBL1 RUVBL2 S100A11 S100A8 S100A9 SACS SAE1 SAFB SAFB2 SALL2 SAMD1 SAMD4B SAMHD1 SAMM50 SAP130 SAP18 SARM1 SARS2 SART1 SART3 SATB2 SBDS SBSN SCAF1 SCAMP1 SCAMP2 SCAMP3 SCARB1 SCARB2 SCCPDH SCD SCD5 SCFD1 SCML2 SCO1 SCO2 SCP2 SCRIB SCYL2 SDAD1 SDCBP SDF2L1 SDHA SDHB SDHC SDK1 SDK2 SEC13 SEC16A SEC22B SEC23A SEC23B SEC24A SEC24B SEC24C SEC31A SEC61B SEC61G SEC63 SEH1L SEL1L SELENOS SENP1 SENP3 SERPINB12 SERPINB3 SERPINB5 SET SETD2 SETD3 SETX SF1 SF3A1 SF3A2 SF3B3 SF3B5 SFN SFPQ SFXN1 SFXN2 SFXN3 SFXN4 SGF29 SGPL1 SH3BGRL3 SHOC2 SHPRH SIMC1 SIN3A SIN3B SINHCAF SKIC3 SKIC8 SKP1 SLAIN1 SLAIN2 SLC16A1 SLC1A3 SLC1A5 SLC25A1 SLC25A10 SLC25A11 SLC25A12 SLC25A13 SLC25A14 SLC25A17 SLC25A20 SLC25A21 SLC25A24 SLC25A3 SLC27A2 SLC27A4 SLC29A1 SLC2A1 SLC30A5 SLC30A9 SLC33A1 SLC33A2 SLC35B2 SLC35E1 SLC37A4 SLC38A1 SLC38A2 SLC39A14 SLC39A7 SLC3A2 SLC4A2 SLC4A7 SLC75A1 SLIRP SLK SLMAP SLTM SLU7 SLX4 SMAD4 SMARCA1 SMARCA2 SMARCA4 SMARCA5 SMARCAD1 SMARCAL1 SMARCB1 SMARCC1 SMARCD1 SMARCD2 SMARCD3 SMARCE1 SMC1B SMC2 SMC3 SMC4 SMC5 SMC6 SMCHD1 SMNDC1 SMPD4 SMU1 SNAP23 SNRPA1 SNRPB2 SNRPC SNRPD1 SNRPD2 SNRPE SNRPF SNRPG SNTB1 SNTB2 SNU13 SNW1 SNX18 SNX2 SNX27 SOAT1 SOD2 SON SPAG5 SPCS1 SPCS2 SPCS3 SPEN SPOUT1 SPTAN1 SPTBN2 SPTBN5 SPTLC1 SPTLC2 SRBD1 SRCAP SRFBP1 SRI SRM SRP14 SRP54 SRP68 SRP72 SRPK2 SRPRA SRPRB SRRM1 SRRT SRSF1 SRSF12 SRSF7 SRSF8 SRSF9 SSB SSR1 SSR3 SSR4 SSRP1 ST7 STARD3NL STAT3 STAU1 STEAP3 STIM1 STIP1 STK11IP STOM STOML2 STRAP STRN STRN3 STRN4 STT3A STT3B STUB1 STX10 STX12 STX18 STX7 STX8 STXBP2 STXBP3 SUCLG1 SUCO SUGP2 SUGT1 SULT2B1 SUMO1 SUN1 SUPT16H SUPT4H1 SUPT5H SUPT6H SUPV3L1 SURF4 SURF6 SUV39H2 SUZ12 SYNE2 SYNGR2 SYNJ2BP TAF15 TAF2 TAF3 TAF5 TAF5L TAF6 TAF6L TAGLN2 TALDO1 TAMM41 TAOK2 TARBP1 TARDBP TASOR TBC1D10B TBC1D15 TBC1D2B TBC1D4 TBCD TBL2 TBL3 TCF20 TCOF1 TCP1 TDRKH TECR TELO2 TENM3 TENT4B TERF2 TERF2IP TES TEX10 TEX264 TFAM TFAP2D TFB1M TFB2M TFDP1 TFIP11 TFRC TGM1 TGM3 THEM6 THOC1 THOC2 THOC3 THOC5 THOC6 THOC7 THRAP3 TIA1 TIMELESS TIMM13 TIMM17B TIMM22 TIMM29 TIMM50 TIMM8A TIMM9 TIMMDC1 TJP2 TLN1 TM7SF2 TM9SF2 TM9SF4 TMA16 TMCO1 TMED1 TMED3 TMED4 TMED5 TMED9 TMEM109 TMEM11 TMEM126A TMEM131 TMEM160 TMEM161A TMEM167A TMEM201 TMEM205 TMEM209 TMEM38B TMEM41A TMEM41B TMEM65 TMEM70 TMEM9 TMEM97 TMF1 TMOD1 TMPO TMT1A TMTC3 TMUB1 TMX3 TMX4 TNIK TNPO1 TNPO3 TNRC18 TOE1 TOMM6 TOMM70 TONSL TOP2A TOP2B TOP3A TOPBP1 TOR1AIP1 TOR1AIP2 TP53BP1 TPI1 TPM3 TPP1 TPT1 TRABD TRAM1 TRAP1 TREX2 TRIM24 TRIM25 TRIM26 TRIM27 TRIM28 TRIM29 TRIM32 TRIM33 TRIM4 TRIO TRIP12 TRIP13 TRMT1 TRMT10C TRMT1L TRMT6 TRPS1 TRRAP TSFM TSLIG3A TSLIG3B TSPAN6 TSR1 TST TTF1 TTF2 TTK TTLL12 TTN TUBA4A TUBAL3 TUBB2B TUBB6 TUBB8 TUBGCP2 TUBGCP3 TUFM TWF1 TXLNA TXN TXNDC12 TXNDC17 TYSND1 U2SURP UBA2 UBAP2L UBE2I UBE2J1 UBE2M UBE2S UBE3C UBE4A UBN2 UBP1 UBQLN1 UBQLN2 UBR4 UBR5 UBTF UBXN4 UCHL1 UCHL3 UFL1 UFSP2 UGGT1 UGGT2 UGT8 UHRF1 UHRF2 UMPS UNC45A UPF1 UPF2 UPF3B UQCC1 UQCC2 UQCR10 UQCRB UQCRC2 UQCRQ URB1 URB2 UROD USF2 USO1 USP10 USP14 USP19 USP24 USP39 USP42 USP48 USP7 UTP15 UTP18 UTP20 UTP23 UTP25 UTP3 UTP4 UTP6 VAMP5 VAPA VAPB VARS1 VARS2 VASP VAT1 VCL VDAC3 VEZT VIRMA VKORC1 VKORC1L1 VPS13A VPS13D VPS16 VPS18 VPS26A VPS26B VPS33A VPS45 VPS51 VPS72 VRK1 VRK2 VRK3 VTA1 VWA8 WAC WARS1 WBP11 WDHD1 WDR1 WDR12 WDR18 WDR26 WDR3 WDR33 WDR43 WDR46 WDR48 WDR5 WDR55 WDR70 WDR74 WDR75 WDR76 WDR77 WDR82 WDR89 WFS1 WIZ WRN WRNIP1 WTAP XPC XPO1 XPO4 XPO5 XPOT XRCC1 XRCC5 XRN1 XRN2 XXYLT1 YAF2 YARS1 YARS2 YBX3 YEATS2 YEATS4 YIF1A YIF1B YIPF5 YIPF6 YLPM1 YTHDC1 YTHDC2 YTHDF2 YWHAB YWHAG YWHAH YWHAQ YY1 ZBTB10 ZBTB11 ZBTB24 ZBTB33 ZBTB40 ZC3H11A ZC3H13 ZC3H14 ZC3H15 ZC3H4 ZCCHC10 ZCCHC8 ZCCHC9 ZCRB1 ZDBF2 ZFC3H1 ZFHX3 ZFR ZGPAT ZHX1 ZMPSTE24 ZMYM2 ZMYM3 ZMYM4 ZMYND8 ZNF146 ZNF24 ZNF281 ZNF282 ZNF316 ZNF318 ZNF326 ZNF451 ZNF516 ZNF592 ZNF598 ZNF629 ZNF644 ZNF646 ZNF687 ZNF740 ZNF768 ZNF777 ZNF787 ZNF865 ZRANB2 ZW10 ZZZ3
